Paper: PMC11513031
Gene lists read by software from the paper's tables and supplementary files (Rummagene). Names were converted to human gene symbols, whatever the organism studied; row order is not kept.

Column: 41419_2024_7167_MOESM2_ESM.xlsx-Sheet1-Unnamed_7
Genes (31): APLP2, ATXN10, BPNT2, CALR, CCDC47, CDH2, COPB1, COPS6, CTPS2, DHRS7, FNDC3A, GDI2, GLG1, HACL2, LDLR, MMS19, MRC2, MRE11, MYOF, ORC5, P4HA1, PCBP1, PODXL, POLR2H, PSMD9, RHOT2, RRBP1, SLMAP, TMED9, TUBA1C, VAMP7
